Paper: PMC4928884 (part 4 of 5)
Gene lists read by software from the paper's tables and supplementary files (Rummagene). Names were converted to human gene symbols, whatever the organism studied; row order is not kept.

Column: pgen.1006122.s006.xlsx-Pathway_29-Gene
Genes (36): MAFA, INSR, CACNA1G, MAPK3, MAPK10, IRS2, PIK3R1, PRKCE, PKLR, PIK3R5, SOCS3, HK2, PKM, PRKCD, CACNA1D, MAPK1, CACNA1A, PIK3CD, PIK3CB, MAPK9, PIK3CG, MAPK8, CACNA1C, IRS1, PDX1, PIK3R3, SOCS1, SOCS4, SOCS2, PIK3R2, CACNA1B, CACNA1E, PIK3CA, MTOR, SLC2A2, HK3

Column: pgen.1006122.s006.xlsx-Pathway_30-Gene
Genes (321): PSRC1, CAPG, FABP3, TNFAIP1, ACOX3, EZH2, MAN1C1, SLFN11, BPGM, H1-0, PRG2, ILF3, MOCS1, SH2D2A, CASP6, PIK3C2B, GSTM4, XBP1, E2F1, KIF23, PLK1, HTRA3, ACSF2, SMARCA4, CACUL1, SFMBT1, CCSAP, S100A4, ENAH, KDELR2, POLE, PDXDC1, ACSL1, NUP62, TMEM97, LCOR, IL32, IL17RB, ASAP1, HMGCS1, HIP1, PHF19, MOBP, KPNA2, SRGAP2, SLC1A3, PAFAH1B3, RCBTB1, RRP1, PMM1, PEA15, CDCP2, RPS27L, TEX30, CD80, NFE2, RASSF5, ERBB3, MYL9, CDC25B, CA2, UCK2, TOMM34, PRRC1, CDK9, MAL, NEDD9, COX17, CDC45, NCAPG2, GTSE1, PLK4, DAG1, VASN, CDCA4, PITX2, CENPN, LAMA4, PDXP, DBI, CLDN4, CES2, PCSK6, MTHFD2, ALAS1, ZDHHC18, AMOTL2, VDAC1, BCAT2, MCM6, DAB2, FLVCR2, CENPE, PTTG1, BIRC3, PATL1, NECTIN2, CDC7, GPA33, ADAM15, BUB1, BIRC5, PDE1A, MAP3K14, RAI14, HSD3B7, BID, ENO2, HMGB2, PMP22, NUPR1, POC1A, ABI3BP, FYN, CCNB2, SUN2, PHF2, SLC44A2, PPP1R12B, RHBG, FILIP1L, BLTP3B, CTNNBL1, CHAF1B, RNASEH2A, STMN1, CENPU, SPCS1, LGALS2, BRCA1, ST3GAL2, TJP3, DQX1, RRM2, CERS2, JPT1, MNX1, CCN1, DEPDC1, PSMA1, RELL1, GSTM2, KIF14, CDC25A, EMP2, CDKN2C, VPS37C, CENPA, INSIG1, PDGFRB, MCM8, MNS1, POP7, ARHGAP15, DCLK2, CCL16, RACGAP1, RBL1, COL5A2, RAD54L, FERMT3, HEYL, HMOX1, ADAM19, PELI1, PRUNE1, RUBCN, HDGF, ARRB2, MYBL2, TNC, SNX5, IDO1, IL2RA, MGP, NR4A1, AKAP12, CENPF, TUBA1A, RAB17, NUDT1, NEK2, BLVRB, FBLN2, EPHX1, NCKIPSD, SAE1, NES, CAMK1, ZNF148, APOBEC3B, ITGB7, EFNA1, TCF25, PRRX1, SH3BP5, TTC39A, PMM2, LGALS1, B4GALNT3, CXCL1, SELL, DEDD, CDK1, PPP1R14C, ACTN1, MAP1A, CCNE1, DLGAP4, SLC12A2, PLAC8, SEC13, TMEM108, ATAD2, CCNB1, NEURL1B, CCL13, PIK3AP1, PAPPA, KRT23, TRAIP, MCAM, AP1B1, WDHD1, NTRK2, APLNR, PRSS8, ANXA6, ATG9B, KLHL6, KIF21B, CAMK2G, TMEM125, GNB3, TFRC, TAGLN2, TOP2A, CLIC4, ALDH8A1, CIT, CREB3L2, SLC43A3, NRP2, SLC46A1, PSMB4, RFC3, CTPS1, HCLS1, ABCF2, TRIM11, AMPD2, GPX3, CISH, TRIP13, PVALB, HSPD1, NDRG2, COL18A1, APIP, TMPO, TIMP2, NFKB2, CGN, MT1G, NHERF1, SQLE, DNM1, KLF9, SMURF1, SLC17A5, ZWINT, COL4A2, KIF2C, H2AZ1, CDCA7, C2CD2L, CELSR3, ZNF703, TNK2, COL15A1, CDCA8, SUSD6, SPATA13, EXO1, MGAT1, MINK1, GINS2, PSMD11, STAT5B, PDGFRL, NID2, EBF1, C1orf216, MELK, RGS16, DYRK2, LOXL2, SLC26A6, CDC6, MCM5, MACROH2A1, NAV2, TEAD2, CHDH, SGO2, NSD2, ARHGAP30, CDCA2, ST8SIA3, DLGAP5, ORC1, ITSN2, SEC24A, RAD51, AKR7A2, YPEL3, RGL1, SACK1D, PALM2AKAP2, RASSF2, THBD

Column: pgen.1006122.s006.xlsx-Pathway_31-Gene
Genes (87): GZMB, MMP16, GCFC2, SNAPC1, CORO2B, GFUS, B4GALT6, EEF1AKMT2, GP2, APOL2, TXNRD2, SLFN12, FGF14, TMEM209, RBPMS, PLA2G5, ADD3, STMN2, GSS, DLEC1, ASAP1, SEL1L, CYP2D6, PDE4D, TNFAIP2, PCNX2, SMAD6, EMP3, PPOX, APOA2, RAD52, GNLY, ADCY10, ZSCAN18, TXNIP, TBX2, KCNK3, NEK3, KLK13, BNIP3L, SPTBN2, HSPA13, ACHE, SLC22A6, PTPA, AP5Z1, MDM2, RBFOX2, TM6SF1, APLP1, FIBP, PCDHGA9, SLC6A2, FUT5, IGFBP7, RUNX1, TLR6, MAG, PDX1, CEP57, FCAR, CDC42BPA, C11orf68, ST3GAL1, GIP, KCNJ6, CHIC2, HAPLN1, PPP2R1B, MYRF, RABEPK, MORN1, MACF1, NADK, WNT6, EPHA2, DOP1A, AQP4, NCOA4, ZCCHC4, CCDC88C, CKMT2, NPY2R, CORO1C, BIRC7, UCHL3, UBQLN3

Column: pgen.1006122.s006.xlsx-Pathway_32-Gene
Genes (109): KRAS, PCK2, PIK3CG, ACACB, HK3, HK2, SOS2, PKLR, FASN, MAPK10, TRIP10, PPP1CA, MTOR, INSR, IRS1, CALML6, PRKAR1A, MAPK9, AKT3, CBLC, RPTOR, PDE3B, PYGL, RPS6KB1, CALM3, SHC3, FLOT2, CBLB, SOCS1, PRKAB2, BRAF, PRKAR2A, PYGB, GRB2, PRKCI, PRKAA2, RHEB, G6PC2, PRKAA1, PRKAR1B, PRKAG2, MAPK1, SHC4, EXOC7, SORBS1, PHKB, PRKACB, SREBF1, GYS1, SOCS3, TSC1, PRKAR2B, FBP1, CALM2, SOCS2, PPARGC1A, PDE3A, FOXO1, PRKACG, CBL, SHC1, INPP5D, CRKL, MAP2K1, PPP1R3A, INPP5K, NRAS, PRKAG3, MAPK3, EIF4E, PYGM, PTPRF, PPP1CB, PPP1R3C, CALML5, SH2B2, AKT1, BAD, PPP1CC, PRKAG1, PIK3R1, RHOQ, LIPE, PIK3CD, G6PC1, IRS2, PIK3CB, PIK3CA, SOCS4, EIF4E2, PIK3R5, PHKG2, RPS6KB2, EIF4E1B, PIK3R2, MKNK1, PIK3R3, GSK3B, PRKAB1, CALM1, GYS2, RAPGEF1, SOS1, AKT2, MAPK8, FBP2, CRK, CALML3, PHKG1

Column: pgen.1006122.s006.xlsx-Pathway_33-Gene
Genes (19): ARID5B, UCK2, LMNA, GOT1, ZFAND5, EPHA2, GPD2, SLC2A2, PLEKHA1, MCL1, KLF9, CSRNP1, SGPL1, JADE1, SCHIP1, KLF2, MYO1E, AOPEP, TIPARP

Column: pgen.1006122.s006.xlsx-Pathway_34-Gene
Genes (93): CACNB2, ADCY6, ADCY7, SEC11C, GCG, GNB2, CACNA1A, AKAP5, SLC25A4, PRKAR1A, PRKACB, CHRM3, GNG11, SEC11A, ADCY1, PAX6, SLC2A1, GNG2, KCNS3, PRKAA2, GNB3, GNA15, PRKAG2, PRKAR1B, PRKCA, RAPGEF3, MARCKS, PRKAB2, STX1A, MLX, PRKACG, SPCS1, VAMP2, GNAI1, RAP1B, SPCS3, KCNG2, GNB4, ACACB, PLCB1, GNG7, PLCB2, GNGT1, PPP2R5D, ITPR2, ISL1, ACLY, GNAI2, SNAP25, PLCB3, RAP1A, CTNNB1, GNG4, DPP4, PPP2CB, ADCY9, FASN, RAPGEF4, FFAR1, GNG12, GNB1, ADCY2, SPCS2, GNG8, GNAQ, SYT5, GNG3, TKT, GRP, GNG5, PRKAR2B, MLXIPL, GNB5, CACNB3, SLC2A2, PKLR, ADCY4, KCNC2, PPP2R1A, PPP2CA, GNGT2, PPP2R1B, GNG10, TALDO1, GNAO1, GIP, ADCY3, PRKAR2A, GNA14, ADCY8, CDX2, STXBP1, PCSK1

Column: pgen.1006122.s006.xlsx-Pathway_35-Gene
Genes (109): MEF2C, LIPA, SLC26A4, PLPP1, NDRG1, RBP1, SPRY1, CEP68, GMFG, NPTX2, CALCRL, NR2F1, CD200, PLK1, CTDSPL, LMO2, CH25H, ADD3, MYBL2, ACSL3, BUB1B, NOS2, FOXM1, PTTG1, NDC80, SLC39A14, JCAD, DMTN, RELN, PCSK6, BTBD3, CSRP2, ARID5B, ITGA9, OLFML2A, ITGA1, LYN, TIMP3, MCM6, LMNB1, GRAP, TBX1, HMGB2, RAMP2, GPRC5B, CXCL12, PDLIM1, DUSP5, TFF3, TK1, TOP2A, RGS16, UNC5B, IL7, LAMP3, LBR, SOCS2, AURKB, EMP2, DHCR24, HOXD10, CCNA2, BUB1, CCNB2, GCH1, CDK1, IGFBP2, RMND5A, TTK, PNP, PAQR3, KIF2C, PEG10, CEACAM1, ALDH1A1, GAB1, LDB2, PPP1R2, RBPMS, PDLIM3, PCLAF, DCLK1, RAB31, CETP, MAF, SMAGP, SPAG5, FLT4, CDKN3, PDE8A, GINS1, TUBA4A, DYRK3, SELENOP, REEP1, ARRB2, SMC4, CLEC4M, ISG20, CENPF, USP13, PYGL, PDPN, CREM, MGP, CYP1A1, CCNB1, RAMP3, FABP4

Column: pgen.1006122.s006.xlsx-Pathway_36-Gene
Genes (86): CPT2, MED21, MED7, RORA, CPT1A, APOA2, TNFRSF21, SREBF2, NCOR1, MED20, RXRA, ACSL1, ABCA1, MED8, NCOA1, ALAS1, TEAD1, CDK19, PPARGC1B, TEAD2, NCOA2, ME1, MED29, YAP1, NFYA, MED17, APOA1, MED26, CCN2, CYP4A11, FABP1, MED11, GRHL1, TGS1, TEAD4, UGT1A9, MED10, MED4, G0S2, PPARA, CCNC, NRF1, MED23, NPAS2, WWTR1, TBL1XR1, CDK8, FHL2, ACADM, ESRRA, TXNRD1, MED27, CYP7A1, CREBBP, MED25, ANGPTL4, ABCB4, FADS1, CLOCK, NFYB, SREBF1, EP300, CYP1A1, MED19, AGT, CD36, MED13L, MED9, NCOA6, TRIB3, PPARGC1A, MED6, HDAC3, TIAM2, MED18, ACOX1, GLIPR1, BMAL1, HMGCR, APOA5, NR1D1, MED15, SLC27A1, SULT2A1, SMARCD3, HMGCS1

Column: pgen.1006122.s006.xlsx-Pathway_37-Gene
Genes (241): HNRNPL, XYLT2, WASHC5, ID1, TMEM94, TAF4, RNF6, PPP2R5D, NSD3, LUC7L3, SPAG9, PDCD6, ARHGAP5, NOSIP, G6PC3, DBP, ATP5MC1, ZDHHC24, ARHGAP35, MAPK1IP1L, BRF2, THEM6, TMUB2, PNPO, ZGPAT, BAG4, TRRAP, GNB2, CYRIB, ICE1, ZNF580, UBE2Z, CYP3A5, NME1, RCN3, SLC12A9, NUDC, LMTK2, ACSF2, HEXIM1, DLGAP5, EXOC3, C5AR1, SNAPC1, KLK13, PDK4, EPN1, AARSD1, LPCAT1, NAPA, KTN1, ACTR10, LIG1, MPP2, PRKCH, CDC27, NUP62, ASL, ZNF264, ACLY, NFKBIB, HLF, RGP1, SCFD1, NSF, PAK4, DERL1, TPM2, PTK2, TBC1D31, PON3, MRPL13, CNPY3, PHB1, ZNF134, WDHD1, SYT5, PSME3, DOCK4, U2AF2, AP4S1, PARP4, AP5M1, CLTA, ZFTRAF1, PCNX4, NUBPL, SPOP, TCFL5, ANXA13, SLC1A5, ZKSCAN5, NPAS3, TAF6, NPR2, KAT7, CMAS, SNF8, ATP6V0A1, GPATCH8, ZNF460, SS18L1, ARFRP1, RNF38, MTMR6, NPEPPS, TUG1, DDT, NKIRAS2, SARS2, OSBPL2, LRRC59, DLD, DDHD2, SIRT2, MAD1L1, SDHA, UPF3A, HAS2, ZNF787, PRMT1, BET1, CASKIN2, EHD2, RMC1, RPL18, KCTD7, SLC25A13, SAMD4A, UCKL1, SYPL1, WDR3, PCTP, RIOK3, SMARCE1, ZNF211, ARPC1A, MAP4K1, ZNHIT1, GRWD1, COX11, SLC35B1, CBX1, PAF1, SNRNP70, EZH1, UTP18, BRD9, SDHAF3, FBXO34, FIS1, SNX6, EXOC5, ZNF573, ZNF304, AP2S1, CRCP, SLC26A4, PRKD2, PLEKHA4, ASH2L, ITGA3, PSMD8, ZNF652, EAPP, CBLL1, KPNB1, PRPF6, GRN, ZNF623, ZNF331, RPS9, TMEM248, DPF1, DUSP3, KRT10, ARPC1B, LAMA5, TLN1, TAF2, ZNF419, SLC66A3, RAB5C, TMEM8B, SMURF1, DKKL1, STRN4, SNX11, CABYR, NPC1, PLEKHG3, CEP72, PON2, OSBPL1A, HIF1A, NR1H2, RNF139, EPN3, COA3, KDELR1, MYC, PLOD3, NBR1, CASD1, EIF3K, RETREG3, RPL27, ORAI2, STAT5B, BMP4, TTF2, GSTT1, CNOT3, ANKRD40, MYL10, GID8, NDUFS6, PHF20L1, NTAQ1, MPP3, NMT1, ATXN7L1, PSMA7, GYS1, ZBTB1, NDRG1, NUCB1, YTHDF1, MBOAT7, ASNS, RPL13A, TPD52L2, ADGRA2, SCRIB, ZNF146, MYL6, FAM117A, ZC3H3, FUT1, ZNF444, RSAD1

Column: pgen.1006122.s006.xlsx-Pathway_38-Gene
Genes (234): GATD3, GRHPR, CTSV, FADS1, NXF1, GABARAPL1, PLD3, CDC6, NDUFV1, NFE2L1, PLEKHO2, S100A13, CEBPD, ALDOA, SULT1A1, E2F1, TUBB3, HSPA2, KCNJ4, HAUS3, OAZ2, MOAP1, TRIM21, GDI2, RHOB, PTPN11, UROS, TREX1, MGAT1, ASL, PRPF4, RBM4, FRAT2, GLS, RAB8A, CCNE1, TST, CSRNP2, TERF2, MAT2A, RPS6KB2, CREM, CNP, CYP1B1, PCDH9, TUBA4A, RGS2, PITX2, CREG1, NPRL2, RSRP1, THAP3, RFC5, CYB5B, TRIM13, ABHD14A, CYB5R1, SQSTM1, LY6E, ZNF263, ERGIC3, BRMS1, CZIB, TBCC, TPBG, MBOAT7, CEP68, ARPC4, SMPDL3A, RNF40, PVR, FBXL14, SMPD1, STK25, GALNT2, CREBZF, CASP3, TP53, ALAS1, ZKSCAN1, MAZ, TCIRG1, BUD23, TYK2, CBR3, RNF103, BTG2, ADO, C2CD2L, PSMB10, NOP2, SLC1A5, CCDC85B, IRF1, TK1, RELA, NR4A1, SIX1, ABCB6, IL11RA, NME3, EPHX1, GSTT1, RABAC1, CLK3, SPR, FDXR, CDK2, UQCRC1, TOB1, EFNA1, NOAZFP, PGF, ZNF510, SHOX2, TFAM, RSL1D1, ALDH1B1, TNFRSF10D, JUNB, BAG1, CCND3, PDAP1, HNRNPU, SHMT2, PDCL, TRIM25, MBD4, RPUSD2, FEN1, PNRC1, LHX2, TMBIM6, PLCB3, CDKN2C, U2AF2, NPTXR, MVD, CCNG2, TNFSF9, ESS2, TP53I3, SLC25A4, SYNM, GSTP1, GLUL, CLCN2, ACAA1, RFC2, MRPL28, MYBL2, ARRB2, SHMT1, SELENOW, FKBP1A, PSMD8, MFAP3, IGFBP6, ACYP1, BTG1, CDO1, CTH, MCM4, SAP18, EIF3I, IFIT1, MDK, PSMC3, ZFPL1, ECI1, PPIE, RPS15A, DNASE2, RPN1, IFI30, CLK1, GCH1, NDUFS7, ABCF3, HEXIM1, AAMP, TM7SF2, OGG1, NCDN, GAS1, TMEM109, AP2S1, HOXD9, SAC3D1, PAFAH1B3, MED6, LIN37, NFKBIE, PER2, TYMS, DUSP3, PKMYT1, SERPINH1, PSMC3IP, TMX4, SNRPA, ITM2B, MRPS12, GLUD1, GPRC5B, NCLN, ZNHIT1, TPM2, CBX4, TEX30, PPP1CA, EWSR1, HYAL2, GET3, OSR2, NCBP2, PPP2R5D, PNP, UROD, MLLT11, TMED1, EPOR, SDF2, PLPBP, CLTB, ATF3, MCM5, SIGMAR1, SMARCD3, KLHDC3, NAT1, GCAT, THBS1, PCNA

Column: pgen.1006122.s006.xlsx-Pathway_39-Gene
Genes (370): MAPT, TMEM200B, ZNF141, MARVELD3, PPP6R2, PRR15L, MIEF1, TTLL4, WDR36, MDN1, BRIP1, PHTF2, MPHOSPH8, BDNF, LMAN2L, VPS45, GEN1, MYB, VPS54, CNPY3, SHLD2, RPIA, HPCA, PSME3, PPIP5K1, CANT1, RAB3D, CENPF, RRM2, RFC3, SLC7A11, CENPO, CDCA2, GINS3, MORN4, FANCD2, WWP2, FGFBP3, PKMYT1, SLC43A3, IQCC, BORA, MYBL2, C18orf54, ZNF107, ADCK2, PPAN, MTARC1, PPFIA1, SLC29A1, MELK, ZBTB8A, COQ2, BFAR, IDH3B, NUFIP1, ADISSP, TRIM33, MRE11, NAV1, BGLAP, BCCIP, CEP72, GTF2I, WEE1, LMNB1, USP5, HASPIN, NEDD4, BPNT2, ERP29, PTP4A2, FASTKD2, TUBGCP3, KIF14, GNPDA1, ATPSCKMT, XPO6, MCM3, SHPRH, MLKL, ZNF681, PSMC3IP, UNG, MLLT1, NSD3, DIAPH1, LPCAT2, JADE1, SMIM7, SLC68A1, GALNT11, DIDO1, TMEM109, SACM1L, CENPE, PLK4, CLSPN, GRK3, DBF4B, FAM81A, LRRC8C, CEP152, SYNE2, LY6E, SREK1IP1, AURKB, RAPGEF6, MET, KRIT1, ZBTB20, TNFRSF21, DHX9, CCNF, SETD2, ZNF695, PDE7A, FAR1, SMPD4, CDCA7, STIL, USP14, ANKLE2, C1orf21, SMAD2, MANEA, PPP4R1, RAD54L, BCO2, HNRNPD, DCAF1, SLC25A19, PRKAG1, MZT2B, LDHA, MMS22L, HNRNPA3, BCAP29, ZNF273, RNF145, XPO5, PA2G4, GPR157, SF1, ILF3, CPSF6, KMT5B, B4GALT3, TEX261, HNRNPUL1, SCAF4, PDRG1, NRGN, RIC8B, DMBX1, BUB1B, SRSF4, METTL9, API5, SPDYE3, SUN2, HOOK1, PLK1, FAR2, ENAH, KLHDC4, POFUT3, OXCT1, MIOS, POLR1E, MTERF2, FOXRED1, FAM234B, CEP85, COLGALT1, PHLDB2, CMTM1, NEDD1, ARHGAP11A, HELLS, PTPN3, KIF20B, NFKBIB, CHST12, LIG1, CWC25, TFDP1, MANEAL, EIF2S2, ZNF254, GTSE1, FOXM1, RAN, RAP1GAP, ATAD5, ARID1A, THAP12, NCOR1, PRRG4, KLHL23, RBM17, XRCC2, CASKIN2, ZNF488, SLC35A4, MED28, RAB31, RFC2, SHQ1, PSRC1, MSL1, SH3GLB2, METTL15, PARM1, FAM171A1, CKAP2L, ARL13B, SKA1, L2HGDH, MIS18A, ZMYND19, BMPR1A, NUSAP1, CPAP, PITHD1, PRPF19, DCLRE1C, DTL, DESI2, MIS18BP1, MDM4, NUP58, MTG2, RAD51, M6PR, HSPD1, ZNF700, STRBP, ANP32B, POLD3, NOP56, UGGT2, VOPP1, MUSTN1, ZNF91, RAB3IP, NDC1, AFG3L2, ZNF202, PCBD2, ESR1, POP1, CCNB1, SHCBP1, HYLS1, SHMT1, TUBE1, SKP2, NEK2, ALMS1, C2CD2, STAG1, TMEM97, ZNF473, CDK4, LRP11, RAD51D, LHFPL2, SAP30L, RPL23, XRCC6, SNU13, GPSM2, PDXDC1, DLST, MCU, HAUS4, TMEM18, ZNF493, HNRNPAB, JADE2, PARPBP, RNASEH1, POLE, KIF15, DNA2, COPS7B, SLC35B4, FUS, ANAPC7, RAVER2, NECTIN1, ZC3H13, ITFG2, PAN2, TRIP13, CDON, ZNF551, FIGNL1, RAD54L2, KPNB1, GOLM1, PPARGC1B, ZNF623, CDC25A, FEN1, ZNF639, KIF2C, DIPK2A, DNM1L, UGT8, RFXAP, SNRNP70, CENPA, NSD2, BARD1, MNS1, TOMM40, APH1A, PFN2, LUC7L, POGK, ARHGEF26, DCTN5, ERLIN1, PABPC4, NUP210, SPC24, TEF, PRELID2, YWHAZ, ZNF85, HCN3, CCNA2, PIGX, TBC1D5, RTKN2, TSPAN18, CCDC9, CCDC93, RIF1, NOL10, FIP1L1, ZNF544, PARN, ARHGAP19, TSEN54, PASK, MCM8, MRRF, LPCAT1, BRI3BP, PATJ, MKI67, ATP2A2, UBE2S, TAGLN2, RBBP4, ARHGAP32, TRMT61A, CALML4, NFATC3, SACS, DENND5B, C6orf89, KAT7, MBOAT2, CSPP1, GPR19, C4orf46

Column: pgen.1006122.s006.xlsx-Pathway_40-Gene
Genes (24): RCHY1, ZNF318, UBE2Z, CCNG2, DEDD, ZNHIT3, MAD2L1BP, ARF6, MAPK1IP1L, RESF1, DERL2, SUMO2, MARCKS, PPIA, HSPA13, HNRNPF, RAB5C, SNRPG, MCUB, CCNI, MRPL15, PSME3, MED28, ARRB2

Column: pgen.1006122.s006.xlsx-Pathway_41-Gene
Genes (193): UBE2L3, SEC61B, GAN, ANAPC4, UBE2O, PSMB6, ANAPC7, ANAPC1, ITGAV, CDC20, PSMA5, SEC24B, LRRC41, ASB4, HERC2, TRIM21, TRIM11, UBR2, PSMC6, BTRC, NEDD4, CDC27, PSMA2, UBE2S, UBE4A, UBE3B, ASB13, PSMB5, LNPEP, VHL, BLMH, CDC26, UBE2B, WSB1, LRR1, SKP1, PSMD1, UBE3A, PSMC3, ELOB, TRIM37, CTSS, UBE2F, RNF41, FBXO2, PSMD8, NCF2, PJA2, UBE2G2, PSMC5, DCAF1, UBR1, ERAP1, UBE2H, ASB2, UBE2D3, UBE2G1, PSMD4, UBE2U, UBE2D2, PSMC2, SEC61G, PSMC4, ASB6, ASB3, RNF6, PSMD11, TRIM36, SPSB1, PSMD5, PSMD9, MRC2, PSMB1, PSMB2, TRIM32, RBX1, KEAP1, SOCS1, PSMD12, TRIM9, SEC13, PRKN, UBE2K, PSMF1, UBA5, UBOX5, WWP1, PDIA3, UBE2J2, UBE2E3, ARIH2, PSME1, MKRN1, FBXW11, CUL2, UBE2D1, UBE2W, CANX, UBE3C, SKP2, UBR4, UBE2L6, ASB17, PSMD13, RNF25, PSMA7, DZIP3, CDC23, CYBA, PSME2, DTX3L, RBCK1, UBE2Q2, UBA3, SAE1, TRIM63, DET1, SAR1B, SOCS3, FBXW8, PSMB10, FBXO3, ASB16, PSMB4, CUL7, RPS27A, SEC24D, UBA2, CALR, SPSB2, UBE2Q1, PSMA4, PSMA3, ITGB5, FBXO27, ASB7, CBLB, SMURF2, PSMC1, ASB5, ANAPC13, UBE2Z, SEC61A1, PSMB3, RCHY1, LRSAM1, FBXO4, CDC16, SPSB4, PSMD14, TPP2, SEC24C, UBE2M, PSMA6, CUL3, ATG7, SMURF1, UBA7, HSPA5, NCF4, KLHL9, UBE2N, CD207, UBE2J1, SEC23A, ZBTB16, PSMA8, PSMA1, NPEPPS, KLHL20, HECTD3, CUL5, PSME4, ASB15, ANAPC10, UBE2R2, CD36, PSMD7, PSMB7, UBE2V2, UBA6, CUL1, ELOC, RNF220, PSMD2, RNF4, ASB1, ASB8, SEC31A, RNF138, B2M, RNF123, FBXO17

Column: pgen.1006122.s006.xlsx-Pathway_42-Gene
Genes (1136): CENPA, APOC1, SLC25A13, FEZ2, NPL, QSER1, RBBP4, RIGI, EIF2AK4, ZSCAN32, FRMD4A, BUB3, DHX15, PPAT, CCR1, UBAP2L, COL8A1, POLG2, ADAM12, FGFR1OP2, SNAP47, GREM1, CTSC, USP18, WRN, C2orf69, METTL21A, SCNN1G, ZWINT, UBXN2B, FANCG, PHF5A, CEP170, BUB1, MTHFD2L, DENND1A, RPS15A, GBP5, TIPRL, SULF1, GUCY1B1, COPS2, CHAF1B, RIPK2, STARD3NL, NAA38, IFRD1, ADAM22, MCM10, RRP1B, RRM2, DSG2, XPOT, MMP12, MTX2, RNPS1, MS4A4A, NCAPG2, RAD1, ORC3, TRIP6, DHX33, ANAPC7, TMPO, LRR1, NOL11, ZNF207, GATA6, CCL2, DDX60L, SNX5, SAC3D1, MED28, MTERF3, TRUB1, THY1, SGO2, HACD3, TTK, DEGS1, ASPM, DCUN1D1, MARCKSL1, RCN1, DERL1, OSTC, FGF2, PRMT3, GAS2L3, CXCL10, PDRG1, GTPBP4, SUV39H2, RCC2, CNPY2, OTUD6B, PITPNB, COL4A2, SPOPL, PFDN2, NUP85, ZNF140, CHCHD3, LSM12, RNASEH2A, MKI67, NOP56, TGIF2, ZNF234, TNFSF4, RECQL, RSAD2, NUP160, ARMC1, SRSF1, PARP12, EIF4E2, TMEM38B, NXT1, KNSTRN, NCAPD3, EIF3B, LHX2, PTEN, CYRIB, MFF, FBXO5, TTI1, ABCF2, GPN3, YWHAG, NDUFAF4, UBE2G2, GALNT2, YARS2, PRRC2C, ZNF260, TRAP1, QTRT2, BOD1, ANGEL2, PCOLCE2, SMARCAD1, C1orf74, IFI44L, RNASEH1, RO60, HAVCR2, B4GALT6, SSTR2, GTF2F2, PSMC3IP, DEPDC1B, NEDD4, ARHGEF40, NUCKS1, IQGAP3, EIF3M, TDG, AKIRIN2, SLCO5A1, MAD2L1, CACNA2D1, CPT1C, ZWILCH, CDK1, CPSF3, KNOP1, ZNF37A, SDC2, CBX5, MMD, NT5M, MBTD1, DESI1, CCT8, DNAJB6, CHEK1, TNFSF15, PUS7L, RBBP9, UBE2T, SOCS2, ZNF367, CSTF3, SHANK3, ALKBH2, OLA1, SUMO1, PAICS, MTRR, KICS2, ZNRF3, PTGS2, SCAI, RPN2, MYNN, RRN3, EZH2, CEP192, LMNB1, TOR1AIP2, CCSAP, POLR2D, SPG21, MAT2A, GZMB, CDCA5, PCDH17, ZDBF2, PA2G4, G3BP1, GTPBP10, SRSF2, CAV1, TSEN15, TOR1A, BTG3, RANBP2, SUZ12, THOC1, GOLT1B, FKBP4, AIDA, FNTA, ASAP1, ATAD2, NUP133, RAD51C, NSD2, RBM15, USP31, PSAT1, MGME1, KANSL2, HMGB2, PRIM2, CASP8AP2, TMEM39A, BLMH, GSTO1, AGK, SLC25A40, MSH6, PLPBP, MLLT11, SYNPO2, RRP15, TAF4B, POLR2B, TSFM, LRRC40, ANKIB1, CHST14, CRISPLD2, WDR4, AKIP1, HNRNPC, MYO19, ANO6, FMNL2, ASNS, FAF2, STK3, SFXN1, MSR1, FXR1, SMG1, UBA5, MICAL2, CDC7, CTPS1, IFNG, CMSS1, BID, DNA2, UMPS, RAD18, CEP152, NEIL3, RASSF4, KLHL12, ORC2, C18orf21, TRMT61B, ZNF780A, ZBTB24, TUBGCP4, MAP3K20, HELLS, MTR, BIRC5, NUP155, TAF5, TIMELESS, CCDC28B, NRXN1, VRK2, SIGLEC1, CD14, PHB1, PTCD3, NUCLEOLIN, PRIMPOL, GRB10, CENPU, AGO3, IFIT3, TNFAIP6, RAI14, TOMM70, SACS, CCNB1, FANCM, UTP18, RHEB, VCAN, NEK2, CCL8, GXYLT1, ARHGAP11A, CLEC4E, XRCC6, L3MBTL4, DDX18, SOX6, DEPDC1, KIF14, CTSL, CASP6, TMEM69, DSN1, TTLL4, NOM1, LMNB2, DOCK4, AP3M1, SELENOI, ANKRD22, TXNDC12, FUS, STRAP, LDHA, BFAR, VANGL2, NCBP2, C18orf54, LUC7L2, NEMP1, BRIX1, RBM34, SH3BP2, CENPE, RPRD1A, SPINDOC, NAA25, SLC25A17, MTMR4, QDPR, RAD54L, SNRPA, NUP205, NPM1, GCA, PIMREG, FJX1, FZD7, CCDC59, FBH1, RBM4, COL6A3, STAT1, FNDC3B, CAPRIN1, TMEM70, ANKLE2, ATP2C1, RPL7L1, GRPEL1, IL15, TP63, LHFPL2, OLFM1, S100PBP, NUP62, ZNF532, NLN, ADO, USP14, YEATS2, HDAC2, GLMP, MIEF1, CNTNAP2, XPO5, PNPT1, TGS1, CENPL, TMA16, CCNG1, SRP72, AJUBA, DONSON, NUP58, DPY19L1, SEH1L, INTS7, TCF12, MCM7, HEATR1, KREMEN2, TUG1, CCL13, NIFK, WDHD1, KCNJ8, SMARCE1, PDGFRL, EIF2S2, MARS2, NAA15, CCT3, CENPK, IMMT, DNM1L, EDRF1, SCD5, TNFRSF9, EIF3J, MCMBP, APMAP, PANK1, LSM6, C15orf61, DDX60, GPATCH2, UQCRH, SEPHS1, NOPCHAP1, PBK, FLVCR1, FAM171A1, LMAN1, C11orf96, AXL, SLC30A7, ZGRF1, ZC3H11A, SLC30A6, SNRPG, OSGEPL1, MSH2, HNRNPU, OIP5, PPP3R1, GPATCH2L, PTBP2, ANKRD29, TAF1A, SH2B3, IFI44, CENPO, ZBTB2, CACYBP, CHI3L1, HMMR, NOP16, HMGXB4, PRLR, AGO2, EPHA5, CBX1, RABGGTB, SLC25A32, ZZZ3, NUP54, PSPH, NCAPH, GBP4, CHTOP, ARL6IP6, POLR2H, ZBTB35, PSMA2, PPRC1, TIMMDC1, PSRC1, GCFC2, PAPSS2, C4orf46, FRAS1, CXCL9, CRLS1, TARBP1, CPOX, ARF3, EPHB2, FN1, TIMM10, COL1A1, ZCRB1, ME2, DARS1, LMBR1, TIPIN, GPR137B, TMEFF1, STMN1, CKAP5, WDR43, NUF2, ADNP2, MCM3, LUC7L3, ATP5MC3, TMEM209, SSX2IP, NMD3, FANCL, ELOC, NID1, COLGALT1, FERMT1, NAPEPLD, NDUFAF5, RINT1, SRC, KPNB1, NUAK1, IFIH1, RPL22, HAUS1, ZFR, TMEM200C, ZC3H8, GPSM2, IPO9, UTP6, DNAJC2, RBPJ, NNT, SSBP1, GFM1, NREP, YWHAQ, CHCHD4, HNRNPAB, CD80, ADH5, THBS2, KPNA2, ARK2C, RFC5, CENPF, SPARC, PUS1, ZNF138, PLAU, ACTMAP, APBB2, EXOSC5, SENP1, TYROBP, UBXN4, PMS1, UBE2F, COL22A1, GRSF1, TASOR, MINPP1, ENOPH1, PNN, RPL6, RGS4, ALDH8A1, LIN9, OSBPL1A, SLC39A6, PLA2G7, DDX47, UBA2, TTF2, YARS1, RIF1, ETNK1, NUDCD1, CCDC77, SLC25A36, PRR11, SMARCA4, CIP2A, RFC3, LGALS1, HNRNPLL, KLRG2, UQCC6, TBCE, ATF4, RFC1, PPIA, RRM1, NAA50, PAWR, CDK4, PCNA, GNPDA1, POSTN, ORC6, XRCC5, CKS2, CEP78, PABPC4L, FBN1, BUB1B, DNAJC9, SIKE1, ZC3H15, DNAJC14, ATIC, NOLC1, DDHD1, TXNL4A, UBE2Z, TRAM2, LSM5, FSCN1, FPR3, C5orf34, PXMP2, MRPL9, E2F1, EIF2AK2, MPZL1, PLK4, PPA1, TIA1, SLC16A1, NTRK2, SRSF7, UTP25, CNOT2, CSAD, ATF5, QKI, MRPL19, RWDD2B, CNOT9, SRSF3, AHCTF1, DIAPH3, MRPL30, ZNF281, ZNF587, SNRPF, GLS, ROBO1, CDKN3, METTL5, RSRC1, SNRPD1, CDC27, UBE3C, DCTD, ZNF267, PSMA4, IL15RA, TANK, KIF18A, THUMPD2, PGAP1, GALNT11, ZNF562, DTL, MAPRE1, COL4A1, NUP43, C10orf88, CISD2, ADAMTS2, EIF5A2, LAMC1, SCYL2, NAV3, SARNP, ID2, RHOT1, ZNF100, PMP22, UBE2L3, CAND1, ZNF117, FOXM1, GMPS, VASH2, CUEDC2, PSMB2, CENPQ, CS, MTF2, MAP2K4, FSAF1, DUSP12, RNF213, CDC25C, PILRA, SLC44A1, POMGNT1, FEN1, RNF4, STAMBP, TNFRSF10B, H2AZ1, WDR75, ZNF614, MRPL32, NOC3L, GASK1B, NAP1L1, TNIP3, ZNF678, KLHL23, LCTL, AEN, TFCP2, MRPL42, C6orf141, ADORA3, IKBIP, C3AR1, FBXO28, ARID2, MED21, PRNP, EEF1E1, TPX2, NUP35, OTULIN, ELAVL1, SMC4, TIMM23, NOP2, VEZT, COL15A1, IARS1, SMC2, PAIP1, NOP58, FCER1G, RPL37A, FKBP1A, KLHL5, VPS54, ENY2, WBP11, RMI2, FAS, MCM2, NCBP1, STAR, RBBP8, SLC39A14, B3GALNT2, KIF1B, NRAS, CKAP2, NME1, KIF23, HNRNPM, GNLY, POGLUT1, RPS21, ITGAV, GINS1, RPS19, MTPAP, POT1, UBFD1, MND1, SENP6, ANLN, DDX11, NEDD1, ESCO2, BRAP, TMEM33, NIPSNAP1, PWP1, PSMB3, CHAF1A, ZBED8L, E2F6, TPI1, COA1, C1QBP, FUBP1, MCM6, MSL1, LYAR, TNPO1, NUSAP1, POFUT3, TDO2, AHCY, MARK1, RAN, PLAGL2, INPP4A, MELK, C1QB, YAF2, CHN1, RSL1D1, FLAD1, U2SURP, TOMM40, FOXRED2, MCAM, FCGR3B, PLA2G4C, RPS24, ABRACL, EGLN1, NOL8, CCNT1, ELP3, PRKDC, AKT3, URI1, ACTA2, ITGB3BP, SDCCAG8, ZIC2, NCAPG, ATR, MMP3, PUS7, EME1, CCDC150, HNRNPD, GAPDH, FXN, GTF3C4, ZNF805, LTV1, PLPP4, CD163, NDE1, MKKS, MANEA, LAMA4, U2AF1, OAS3, GOSR2, HIP1, ETV6, TFRC, CDC25A, ENO1, DLGAP5, EPHB4, SHMT2, KIF20B, MYC, PKP4, COL5A1, U2AF2, PRPF40A, YBX1, PSMA7, EARS2, CDCA7, GINS2, DPYSL2, SPDL1, CAMTA1, FASTKD1, POLQ, BRCA2, CHEK2, GORAB, RBIS, WDR3, NAV1, DUT, RCHY1, UCK2, AGPAT3, TARS1, PRMT1, EPRS1, CENPN, KNL1, BCL2L11, PTTG1, YWHAH, SASS6, INTS12, NDC80, DOCK7, CNIH4, MAGOHB, ADAM23, COPZ1, CDC6, CCT6A, PCLAF, FCGR2A, HOXC6, SLC71A1, PATL1, TAF1D, FGD6, CALD1, PM20D2, RTKN, TOPBP1, TMEM168, LAP3, CLASP1, FASTKD2, MTHFD2, ATP6V1B2, NDUFB9, HSPA14, URB2, CDCA2, PTRH2, AZIN1, BRCA1, CEP135, POGLUT2, UCHL5, POP1, ZNF146, MTFR2, SLC35F2, GZMH, IPO5, EMILIN2, AFAP1, SPATS2, MCM8, RIDA, IMPACT, CPAP, SPAG5, IDH1, ALG6, SETMAR, TYMS, PAXIP1, PRPF18, MTHFD1L, GAD1, KIF2C, METTL1, SUB1, PNO1, KIF18B, CEP55, ZNF45, TFB2M, PLXNA1, EFNB2, ADAR, GABPB1, ILF3, ZNF124, PSMD14, HJURP, SPIN1, BRIP1, UNG, NTAN1, CCL4, ZNF112, RPL31, MANEAL, AATF, MRPL3, CPSF6, COL27A1, EXT1, KATNBL1, ARPP19, METTL8, ZNF92, NDC1, FASLG, SUMO2, GART, CENPH, PDSS1, TRPM7, GTF3C3, FIGNL1, ICE2, CDV3, MRPS23, SKP2, GHR, MCCC2, EPB41L3, ATL2, TMEM97, KITLG, CCT4, SF3B4, RANBP1, TM7SF3, TM2D2, NPC1, CCNF, MRM2, CDC45, KCTD3, ZNF519, PRF1, RPS6KB1, COL5A2, GINS3, PCSK6, STX6, UHRF1, DCAF6, ZNF618, KIF15, COL3A1, NPNT, MNDA, CCT2, AIMP1, DBF4, AIMP2, PROSER1, SGIP1, ZNF567, CCNB2, C8orf33, HDGFL3, ZNF547, TFAM, TMEM167A, IGSF6, ITGA1, NF1, SERPINE1, INTS13, ILF2, FKBP7, CUL1, SGO1, PRIM1, SLC1A3, MMP1, ECT2, ORC5, ZNF473, MASTL, R3HDM1, DPH5, RACGAP1, UBE2E3, NTPCR, SOCS5, CIAO2A, GJA1, DSCC1, LARS1, XRCC4, DRAM1, COL1A2, AIRIM, RBFOX2, XPO1, CD200, NFYB, ZNF557, KIF20A, EXO1, AK2, GPSM1, PALB2, ADIPOR2, ANAPC1, SEMA6A, UBE3A, HNRNPH1, FBL, INHBA, C11orf58, FOXO6, SF3A3, ZNF317, CTDSPL2, AMOTL1, TOP2A, CCNA2, PSMA1, PCDH18, ADSL, TWSG1, RBL1, ASCC3, NBN, ZNF195, TMF1, CKAP4, NUP107, DNAJA3, SKA3, PSMG1, FBXO22, CPSF4, LAMB1, HSPE1, MRPL24, MIS18A, BAZ1B, ABCE1, POLR1B, ENTREP3, TBK1, RAD51, DTYMK, CCDC18, PARPBP, RPL35A, TM6SF1, PIGM, POLE2, COL10A1, TIMM21, GBP1, SLC39A10, TRIM24

Column: pgen.1006122.s006.xlsx-Pathway_43-Gene
Genes (102): PUM1, SNX2, GJA1, ARRB1, TPD52, AP4B1, TSG101, CLTA, SRC, DNASE2, COPA, GBF1, GJA9, FTH1, SEC23A, SNX5, SNAP23, COPB2, RAB5C, AP3S1, AP1M1, GJC2, VPS25, GJB6, COPG1, DNM1, ARF1, STX4, VPS36, CLTC, HSPA8, SEC24C, TPD52L1, CHMP4A, AP4E1, CHMP4B, CHMP4C, VPS37D, SORT1, VPS37C, GJA5, SNAPIN, COPZ1, GJA3, SEC24D, CHMP7, VPS37A, SNX9, VTA1, TJP1, GJB7, SEC13, VPS4A, FTL, M6PR, CHMP6, VAMP2, DAB2, CHMP2B, VAMP8, NAPA, BLOC1S1, TFRC, CHMP3, SEC31A, GJA10, TXNDC5, GJD4, AP1M2, AP1G1, VPS4B, BLOC1S6, TGOLN2, DNAJC6, HGS, CPD, CHMP5, DNM2, STAM2, ARCN1, PICALM, GJB2, GJA8, GJB5, SEC24B, CLTB, MYO6, GJB3, GNS, CHMP2A, SAR1B, STAM, COPB1, SNF8, GJC1, CLTCL1, AP1S1, RPS27A, IGF2R, AP2M1, AP1B1, GJD2
